Paper: PMC5553626
Gene lists read by software from the paper's tables and supplementary files (Rummagene). Names were converted to human gene symbols, whatever the organism studied; row order is not kept.

Column: v1.xml-Table_1-Gene_Name
Genes (13): ALB, HP, SERPINA1, TTR, PLG, APOA1, TF, C3, C4A, A2M, APOA2, CP, APOB
